Paper: PMC4715999
Gene lists read by software from the paper's tables and supplementary files (Rummagene). Names were converted to human gene symbols, whatever the organism studied; row order is not kept.

Column: v1.xml-Table_1-Receptor
Genes (7): BCR, CD40, CXCR4, CXCR5, EDNRA, PECAM1, TNFRSF13C

Column: v1.xml-Table_1-Ligand
Genes (7): CD274, CD38, CD40LG, CXCL12, CXCL13, HMGB1, TNFSF13B
